Paper: PMC3335988
Source: Rummagene, which extracts columns of genes from supplementary tables. Genes are given as human symbols even where the study used another organism, and not in the table's order.

Column: v1.xml-Table_1-Unnamed_0
Genes (5): GRIN1, GRIN2A, GRIN2B, GRIN2C, GRIN2D
